Paper: PMC11897311 (part 2 of 2)
Gene lists read by software from the paper's tables and supplementary files (Rummagene). Names were converted to human gene symbols, whatever the organism studied; row order is not kept.

Column: 41598_2025_92757_MOESM1_ESM.xlsx-TableS2-Unnamed_13
Genes (332): EREG, TTK, TXLNB, CSRNP1, PLPPR3, CHST8, ECM1, SAP30, PLK3, CYB561D2, OSBPL6, SCUBE3, MTCP1, AXL, HBEGF, RNASE1, INSC, ZNF396, PEX11G, CAB39L, CADM1, DAAM2, CGREF1, BRSK1, DDIT4, CDIP1, CIB3, JPH4, TGFB3, LAMP3, KCNAB1, RAMP1, RRAD, AURKC, ZNF503, RGS11, MLF1, CSNK2A3, UPK3B, ID1, HOXA5, CRYBB1, LONRF1, BTBD19, FIGN, TEK, A3GALT2, ARR3, ASPHD1, CXCL10, FOXC1, AANAT, PXDC1, SYDE2, ZNF823, UCHL3, PPFIA4, LOC102724560, TAX1BP3, MAGI2, EME1, SIGLEC12, MCAM, SOAT2, EGR2, EIF4A1, BOK, EGR1, DNAH6, LOC102724594, TINCR, HPD, C2CD4D, IL18R1, SYCP2L, TVP23C, SOCS3, MBLAC1, NR4A3, ELP5, MECOM, CITED4, LOC107987462, TSPAN15, NRXN2, STYK1, COA8, NRP2, ZNF541, AVPR1A, BMP2, ATP1B2, G0S2, IFI27L2, MYO15A, SMIM35, TIE1, OLFML2A, TNFRSF17, TFPT, ARRDC5, ADAM29, CCDC152, STK32B, FAM222A, NECTIN3, CAPN11, ZFYVE9, SATB2, PLAAT5, CNTF, GBA1, CKB, EPHB2, GJB6, SFN, MRC1, COL13A1, HEY1, BMX, CFAP54, EGR3, TMEM92, ENAM, GPRC5C, KRT18, ZNF234, ACOX2, HSPA2, CCDC175, PEX5, IL17C, NEK5, RXFP2, C3, SEMA6B, MINPP1, NQO1, HOXA3, BAIAP2L1, PPM1E, PINLYP, ZNF415, ST8SIA6, FPR3, CD177, TNNC1, PTGFR, EFNB2, IL20RB, OVCH1, OSM, MT1E, LOC124902694, MAOA, TGDS, FAM171A1, PPP1R15A, COL1A2, S100P, EHHADH, LPL, KIF23, HROB, ANGPTL1, KRT8, RBKS, XCR1, C1S, CRACDL, ETV1, LRRN1, LILRB3, RPP40, LIPN, LOC102723475, CBS, SGSM1, RBM11, TREML4, ZNF57, SEPTIN5, TNFAIP3, BBS5, B3GALNT1, LYPD4, KIAA1614, PALD1, SHROOM4, AREG, ZNF416, LCA5L, ELF3, SPRY1, MS4A14, GREP1, NOMO3, DTWD1, CLEC18B, ARG1, LOXL1, RPS9, ETNK2, RGS1, SEMG1, HLA-DRB1, DUSP1, PRELID2, CACHD1, FOS, FBXL18, THNSL2, TMIGD3, P4HA2, DCAF4L1, CNBD2, PMP22, TRAIP, ZNF382, IL1R2, DOCK1, NR4A2, PER1, NKX3-1, CRABP2, LOC730098, CEP55, EPHB3, SYNPO2, ARHGEF17, NRSN2, SOBP, DNAI7, JAG2, CSNK1A1L, SOCS7, KCNK5, CXCL8, IRS2, GCNT7, MAB21L3, KCNMB4, CYB5R2, CCNE1, MOXD1, U2AF1, SERINC2, ERRFI1, ZNF391, TLR7, ZFHX2, BTBD8, ZNF618, RGMA, NUDT12, GPNMB, SLC1A3, PTGS2, TMEM237, MYO16, NSG2, BEND7, HS3ST1, ALOX15B, PDE7B, POLR2J2, WNT11, EPHA2, SLC2A14, HTRA1, ADAMTS2, PLK2, PPARG, NPPA, PLXNB3, JCHAIN, CD180, COL1A1, OPRM1, PI4K2B, ARMC12, MYO1A, ADAMTS17, STX1B, CAPNS2, FOSB, FAM194C, DNAH7, MTSS2, RET, TRIB1, LRRC46, BEX1, GPR153, ZNF691, CHRM4, DES, ZNF132, SCX, LZTS1, F12, DTL, SV2A, EEF1A2, IRF6, FAM156A, OLFML2B, PHF1, MAD2L1, PYCR1, CYP17A1, AOPEP, NEBL, HLA-DMA, PET100, ZNF689, ASNS, TAS2R40, WWTR1, GASK1A, CNTNAP3C, LOC107987425, AFG1L, STAP2, TOB1, ZBTB16, SHE, LOC102725035, SLC7A8, KCNJ14, PAPLN, ZNF608

Column: 41598_2025_92757_MOESM1_ESM.xlsx-TableS2-Unnamed_19
Genes (630): ADAM29, ARG1, MRC1, HLA-F, ADAMTS2, NEGR1, C10orf95, PKDREJ, CYTL1, HLA-DMA, SPATA6, RSPH10B2, HEY1, IER3, CDKL5, PAQR6, JMJD6, GRIK5, TMEM238, CCNF, COA8, S100A5, P2RY11, ZNF135, MAOB, CRACDL, RPP40, MOCS1, SPRY1, TMEM150B, KCNK5, SMIM35, WDR49, TVP23C, BSPRY, ZFP92, OSBPL6, MMP24, LOX, ANGPTL1, BBS7, PET100, COL27A1, FAM157D, GPATCH1, ITGB1BP2, WDR83, PODN, ERRFI1, SEMA3A, CACHD1, GPR137, CATSPERG, COL1A2, SBK1, CFAP54, LYPD4, TGFB3, FGF2, SHPK, SIL1, CDR2L, FMO3, F12, FOXC1, EVI5L, MAMLD1, SCX, PAPLN, CRABP2, FUZ, GCNT7, SERINC2, HYCC2, GBA1, ATF7-NPFF, GLIPR1L2, CD177, KL, ADAMTSL2, COX10, RBM11, MED26, RHD, ESPNL, LRRC27, RRAD, H2BC17, TTK, XRRA1, PKD1L2, NAV3, MAGI3, DCST2, P4HA2, NAXE, KRT18, NTSR1, PTGFR, UCHL3, GPR153, ZNF396, FKTN, H2AC15, KCNMB4, DAAM2, TOB1, SHROOM4, PER3, ZNRD2, ZFAND2A, MECOM, AOPEP, ADGRV1, TXLNB, PRG4, UPK3A, IL20RB, AR, LIM2, NVL, LRRC75B, CFTR, PIANP, SPDYE12, PYCR1, GREP1, FBXL18, SLC35E1, DLGAP3, NOCT, CTSG, PRRC2C, SMIM10, SLC49A4, EFNB2, TCOF1, TTC39A, RUMY1, TTN, ALG1, RABGEF1, KCNAB1, DLGAP1, GRIN2D, HCFC1R1, TNFRSF18, RHEBL1, ASPSCR1, CXorf58, PPP1R15A, CELSR3, ETV1, CNIH2, PXDC1, FUT9, SHANK2, ENTPD2, OSM, TMEM92, CNTNAP3B, TMIGD2, CAPNS2, MAB21L3, TG, TEAD3, UPK3B, AK1, PLXNB3, CPLANE1, CRMP1, SRM, RTKN, FAM194C, NEK5, ASB9, FGF13, BCL2A1, CFDP1, PCSK1N, TINF2, JAKMIP1, CAB39L, TMEM25, KIF23, KLK1, BMP2, FAM156A, PPFIA4, ITIH2, MARCHF7, AKAP3, CAVIN3, MTTP, GPC2, SOX15, PDE7B, SPP1, LDHD, SNAI3, S100A13, TIE1, G0S2, JMJD8, HPGDS, NRSN2, RNF43, OOSP3, C9orf78, ASPDH, BTBD19, ZNF416, NKAPL, TMEM64, APBB2, AANAT, NIM1K, DNAH17, ME1, ARSG, SLC18A2, MRPS5, NBEAL1, SEMA3G, PLTP, TNR, SMAD9, FAM222A, PRR33, SOCS7, PLK2, CATSPER2, HS2ST1, PHACTR3, EFCAB11, DOCK1, SCD5, SOAT2, NOTCH3, CNGA4, SPIDR, CD40, BRSK1, DNAH10, PINLYP, SPTBN2, FLT3LG, LNX1, BCO2, FNDC8, LAMB2, HES6, ARHGAP24, RAB3C, SPTBN4, SH3RF2, TAMALIN, ASPHD1, PPARG, KCNJ14, PER1, DCAF4L1, MAPDA, ZNF541, MANEAL, MYLK3, B3GALNT1, HOXA3, EPDR1, ZSCAN31, TINCR, EDN1, EIF5B, NQO1, DUSP1, DMPK, STRIP2, CMYA5, NAT14, SPATA31H1, ANKRD29, THNSL2, MLF1, IL18R1, NUSAP1, DNAL4, HTRA1, SMAD6, P3H3, SH3PXD2B, TSLIG1, SFN, CCDC200, BNIPL, MATK, CD19, DAB2IP, STK32B, CSRNP1, KIF20B, INVS, TMEM269, ACOX2, LCNL1, FBLN2, NT5C, CHMP4A, WNT11, HOOK2, BRD2, DNAH8, ADAMTS17, ELP5, FOS, MSANTD4, LONRF1, CHST8, EXD3, TREML4, JADE3, LRGUK, DNAI2, CGREF1, TNIP3, SYNGR3, SALL2, ZBTB16, PGLYRP2, COL1A1, GOLGA8O, TMEM144, PEX11G, IFT38, HROB, FRMD6, MARCHF9, LOXL4, IRF6, TAX1BP3, ILDR2, SV2A, DNAH7, SCUBE3, PBLD, LMTK2, SORBS2, ZNF608, SFRP1, F8, C3, PXMP4, LHFPL5, TULP2, AURKB, EPHA2, ST8SIA6, SPOCD1, TTLL9, APLP1, NKX3-1, HSPG2, ARHGEF17, TSPAN15, RGS11, TRIB1, TMEM200B, DYNC1I1, PTGS2, PLK3, TFF3, REELD1, ETFRF1, CPT1C, MTMR9, CNTF, CREM, A3GALT2, PRRT4, TEX14, LTB4R, OVCH1, ZNF677, MTHFS, BAG2, NAPRT, VIT, FAM167B, FHOD3, BEND7, RBMS3, PCDHGC3, RAMP1, FIGN, IFT70B, PBX2, EPHA4, INO80D, SAR1B, LRRC17, SIGLEC12, FOXD2, TAS2R4, AKTIP, KDELR3, ZNF462, JAG2, BRINP1, SOCS3, ETV4, MADCAM1, PGBD1, LRRC46, ZNF594, METTL9, OLR1, RSPH4A, RNASE1, PEX5, PALD1, CHRNE, GPR3, BMX, TMPRSS5, CNN1, DDIT4, H1-2, CRHBP, NEBL, MVB12B, IL18RAP, EIF4A1, PKHD1, TNFAIP3, HPD, CNTNAP3C, STYK1, ITGAD, CERS3, PDZD8, COXFA4L3, NDST2, UPK3BL2, RBKS, XAB2, AK8, CHAF1A, RAB13, DSC1, CLN3, ATP13A4, POLR2J3, CEACAM21, DOK7, DNAI7, TAS1R3, E2F1, SLC2A14, WWTR1, GRIK4, PABPN1L, IL1R2, MTSS2, BTBD8, JTB, CFAP100, MTCH2, ARMC12, LAMC2, KRABD3, CCDC81, MCAM, FAT2, BGLAP, LIPN, C1QA, TP53INP2, MATCAP2, TGFBR3L, ENTPD6, RXFP2, HDHD2, KCNK6, TRAPPC3L, CSNK1A1L, TMEM266, GPNMB, CCDC15, CCDC175, TACO1, STAP2, CIROZ, CXCL8, NHERF4, EPHB2, THEM5, TSHR, SRSF12, MEIS2, LZTR1, DCST1, AGBL5, ZNF132, NOXO1, CLDN9, CBS, HSPA2, IRS2, MRPL23, HID1, XCR1, COL4A1, GRIN3B, ECM1, SYCP2L, INHBA, IKBKG, ID1, CLDND2, UNC45B, C1S, SCGB3A2, NUDT11, NEK8, PPM1E, STK16, CD276, DUSP2, SPATA2L, P3H2, UBR7, MYO16, MPC2, RGMA, ZNF563, CSMD3, ZNF503, BMAL2, TBC1D8B, CNBD2, GCNT1, SEC62, STPG3, LAMB1, NAV2, WASF1, PPP1R1A, IL17C, EVC2, PROB1, AURKC, FBF1, KIF9, AP1S3, CRACR2B, SMYD5, LRRC37A3, KCNK7, GPRC5C, APOBEC3H, ZNF823, PLSCR4, RUFY2, ARRDC5, PLPPR3, DUSP13B, TICAM2, FHIT, SLC2A13, BEX1, KLF9, NUTM2E, ARMC3, ARL17A, VWCE, ADAMTSL5, MAOA, TBXA2R, MVD, COX19, POMT2, COL23A1, EHHADH, PMP22, LZTS3, WDR17, RGS1, CCDC57, RDX, CDH2, UPF2, OLFML2A, CCNH, ZNF391, HOMER1, SPRTN, CCNDBP1, DUSP18, S100P, SOWAHD, GASK1A, DMKN, CITED4, RAPSN, ARR3, POLR2J2, INSRR, BOK, FOSB, LAMC3, TMEM237, PCYT1B, SYNPO2, FAM156B, A2M, MCF2L2, CENPM, CARMIL3, MPP2, TBX6, CFAP53, JCHAIN, MBLAC1, RORB, HS3ST1, CHRM4, ZNF394, NEIL2, U2AF1, ATP1B2, ELF3

Column: 41598_2025_92757_MOESM1_ESM.xlsx-TableS2-Unnamed_25
Genes (447): PAK6, PTS, LILRB3, ZDHHC19, RPS15, KLRB1, FRG1, CD7, VPS50, RPL36, CC2D2A, BTBD8, UQCRQ, HEY1, CHD4, TMEM160, GRIN3B, CDC42BPA, RCBTB1, NEDD8, CATSPER1, ELOB, NDUFB11, NDUFB7, P2RY11, SLC17A9, TIMELESS, ZNF823, PTMS, EDF1, SLX9, HTRA1, CLIC1, CBR3, PLTP, NRP2, C12orf57, RAD9A, NR2C2AP, GBA1, EME1, TSPAN15, PSD3, ALKBH7, FLACC1, PDZD2, PRADC1, SHISA8, JOSD2, IER5L, SCGB3A2, PINLYP, FAM89B, TTLL2, SPATA2L, PHLDB1, PHKG1, ZMAT5, APOA1, RNF181, ASPHD1, CUTA, POLI, TENM4, TPGS1, CCDC175, EEF1E1, TPRN, B3GALT6, EPHB3, FAAP20, LAIR1, MRPL11, RPL18, TMEM141, CCDC12, SH2D7, LOC102725035, ZDHHC11B, CRB2, MRPL41, CYBA, ADGRB2, NOL3, GPR153, NDUFAF8, LRRC46, MMP8, CFAP157, PLAAT3, COMTD1, PPP1R17, GUCY1A1, NMRAL1, STIL, UCHL3, TRAPPC2B, ADAP1, BBS5, AAMDC, MATK, RPS28, HACE1, ZNF714, PNPLA1, JAKMIP3, PABIR3, NUDT1, SH3TC2, MMRN1, IL20RB, MS4A3, GAMT, MSRB2, GZMH, TSSC4, KRT18, HMOX2, CEP135, SCAND1, S100A13, SLC27A3, GADD45GIP1, PRSS57, NDUFS8, ZNF593, WDR38, TMEM238, CIART, MAP4K1, RET, ZNF358, CTSD, PRR33, GSTM1, RPS15A, GNLY, CD248, NSUN3, SWI5, SLC43A2, PRDX5, LAGE3, MRPL12, TSR3, ETFB, PCSK1N, B4GALNT4, POLR2I, DTL, CCDC85B, STAP2, L1CAM, CIB2, DNAI7, LSMEM2, RPS19, KCNAB1, LOC107987462, RGS11, HBA2, INAFM1, GCAT, ZSCAN20, POLA2, PELP1, JAG2, CDK2AP1, CHCHD5, RAD54L, UTY, KLK1, TTC23, C1orf167, CLMB, ZNHIT2, CCDC73, ATP5ME, TNFRSF4, SERGEF, LILRA6, LILRB1, TRIM47, ZNF593OS, CITED4, MZT2B, UQCC3, CIMIP2A, GALK1, PAX8, RRP7A, FNDC10, CFD, ANLN, LDHD, PARL, ANKRD36, TAFA2, THNSL2, ETNK2, FKBP2, LOC107987425, EEF1D, SERINC2, RFXANK, GASK1A, HBA1, KCNE1, SFN, ITGB3, BCL7C, SGSM1, CDC34, RPL21, SELENOM, SAMD11, S100A4, ANTKMT, FAM174C, CEP55, PTRH1, MGMT, ARMC5, NUDT12, NQO1, FBXL13, H1-2, BBLN, P3H3, RAMP1, CGREF1, FMNL2, NECTIN3, TRAPPC6A, CHRM3, HS3ST1, RPL35, ARL2, TFF3, ZNF618, DMKN, PTCRA, PKD2L2, G0S2, RPL13, TSPEAR, SAC3D1, RPL38, AP2A2, TRIM34, PAXX, COA8, OAS3, AP2S1, PODN, KIF20B, TPM2, EML6, EPS8, TMIGD2, FANCD2OS, TGFB3, CACNA1A, PI3, EXOSC4, CYP4F22, METTL27, SLC43A3, NUDT14, ARPC4, CXCL5, RPL37A, RPL18A, ZNHIT1, C1QA, CDC42EP1, LAMTOR4, NDUFS6, HCST, MYG1, RPS9, PRKAR2B, EGFL7, MT1X, TMEM119, EVA1B, CBARP, TUT1, CRIP1, SPIN1, TRABD2A, KRT8, EMP3, EXD3, JCHAIN, TMEM132A, RPLP2, GNG8, CHAC2, LBHD1, MTLN, OXR1, FNBP1L, ZNF432, RAB13, OLFML2B, CCDC107, CCL5, CLIC2, ZNF579, NKG7, ENAM, RNF208, SIGLEC12, LRRC61, TNNC1, VAMP5, VKORC1, MRPL54, AHSP, MRPL23, LRRC49, ELN, MYOM2, ARHGEF39, FBF1, GADD45G, NAA10, AURKAIP1, GPRC5C, CABP7, FAAH, MBLAC1, HBM, FBL, ASPSCR1, BEST2, TTLL9, HROB, REX1BD, CA11, MS4A14, PET100, SV2A, MARCO, FRMPD3, FOLR3, LHX4, WDR54, METRN, NAPRT, RPS26, TINF2, SRGAP2B, KIAA1958, GPNMB, STEAP1B, CLIC3, FBXL15, RABGEF1, CCDC15, SAMD14, MRPL28, CD79B, BUB1B-PAK6, ACAP1, GREP1, MCRIP1, IL32, JTB, VMO1, STARD10, GPT2, NRSN2, MPND, CRACDL, HSPB1, CCNE1, NSMCE1, TNNC2, RABGGTA, LILRA5, NOSIP, ACVR1, CNN1, PMVK, S100A5, OXT, RAPH1, POLR2L, MRPL52, GZMM, AP5S1, NICOL1, KRABD3, CLEC18B, LOXL1, BAMBI, ZNF837, HBQ1, USE1, NME3, SLC25A10, RPP40, GPAT2, LRRC26, PTH2R, JAKMIP1, TMSB10, ZNF48, ATP5F1D, PMF1, RPLP1, TNNT1, FAM234A, KDF1, REG4, RPL28, TAX1BP3, MNMIP1, ABCA3, LTB4R, DRAXIN, TMEM25, CFDP1, EGF, MYL6, GFUS, SH3BP1, SLC38A11, TMC5, XCR1, AMOT, SCUBE3, DACH1, SDHAF2, NPPA, LRFN2, LCA5L, DOC2A, IGFBP6, HSPA4L, MAD2L1, GSTZ1, RPL27A, HLA-DRB1, APRT

Column: 41598_2025_92757_MOESM1_ESM.xlsx-TableS2-Unnamed_31
Genes (1015): LRPPRC, FAM131B, ANKRD27, CENPF, ARL11, TFIP11, RPAP2, TP53I3, FXR2, CCDC77, TRHDE, TMTC4, CYB561D2, MKRN2, DCLRE1B, PEX11B, LOC102723407, NVL, RRM1, PLA2G4E, FN3KRP, ITGA1, PLAU, ASAH2B, NEK1, CLCF1, FZD2, PLS1, GPRC5C, HUWE1, CGREF1, TMEM238, ZNF441, THBS4, FBXL13, TAF13, KCNMB4, SLC22A23, SACS, CLTC, RAB44, FHIT, DHX32, RUFY4, NCBP2AS2, SOX6, CNGB1, ITGB5, MGAT3, ITGAE, ABCD2, C1orf35, INPP5E, NT5E, PDE5A, COL6A3, NAP1L2, TRAK1, ZNF563, GSTZ1, CNBD2, ZC2HC1A, TTC23, XKR7, NDUFS1, KIF20B, PTPN14, ZKSCAN4, CLN3, GASK1A, AMDHD1, TAMM41, TCAP, C10orf143, SLC6A13, FTCDNL1, SLC22A4, POU2AF1, ZNG1E, BAMBI, RAB4B, SLC38A11, RFXANK, GUCY1A1, FAAP20, MAP3K12, ANKRD36, MALSU1, PDGFRA, NEK11, MAP10, EML6, UQCC5, TAFA2, DARS2, FAM185A, CARNMT1, CRYBB1, DNAI7, ARL1, PLAGL1, MATN2, ZNF425, ZNF880, LIPE, RTL5, H4C5, FIGNL2, ADRB2, LAMC1, NEFL, SPEG, GNAT2, CCDC62, E2F7, SIK2, DAAM1, PM20D2, FLACC1, UTRN, MAP1LC3B2, FASN, DPY19L2, WDR49, CLIP2, ZNF668, POMK, LAIR1, E2F8, PSIP1, ENAH, LMTK1, KIF3B, C20orf96, FBXL16, CDK17, PROS1, RAVER1, TNFRSF11A, LMLN, MRPL46, XYLT1, ANKRD36C, PWWP3A, PTCD3, STARD4, CBY1, CILP, SORD, OR7C1, CD7, ZNF594, HUS1, PTPRO, PNPLA1, BMP8B, VSTM2L, ZNG1F, RNF207, RPAP1, TAF11L2, NACC2, HACE1, NUP153, SLC9A7, MTRFR, MCEE, EVC, URB1, MRPL12, SCD5, USP9Y, TMEM62, SOWAHD, DNAJB13, RTL10, NAV1, ZCCHC18, NAPSA, PLEKHG4, WFS1, PTPDC1, LINGO3, MYO9A, MAD2L2, HMGXB3, VCPKMT, CNNM4, AGBL5, C1orf50, HMCES, NHSL3, ZNF682, SPMIP4, ABHD6, METTL17, ZNF169, GPRIN1, ZNF93, NAA40, PDIA4, MPL, TSKS, PYGM, TOR3A, PUS7L, TFRC, FAM157D, C15orf62, ZNF432, DMRTC2, SIRAL1, TSHR, ABTB2, DUS2, TRMT112, FHOD3, CHRNA2, SFN, LATS1, GDF7, VSIG1, STAG1, SLC38A6, ADGRV1, ZSCAN21, PROCR, TOP2A, DNAL4, H4C8, NIBAN2, IKBKG, ANKRD39, ITGB3, GCNT1, CC2D2A, PDZD7, PLAT, POLR3G, TEX52, EFEMP2, LAMP3, MS4A4A, H2BC21, ARMC10, PTGFRN, TIAM1, MSMO1, LAMTOR4, ARL13B, SLC45A1, ENTPD6, COL7A1, CHRNG, PIP5K1B, ACOT4, PEAR1, TTLL3, SCAPER, CP, CDC5L, IKBKB, TMSB4Y, NATD1, BCDIN3D, BTBD8, C17orf107, SLC18A2, CHAC2, OGFOD3, COG4, COG5, LIPT1, AGPS, DNAH14, FSD1L, SMARCE1, USP44, DDI2, WLS, ZNF823, CCDC17, RBBP5, SOWAHC, CCDC85C, GATB, FPGT, TGFB3, ZBTB6, IFT70A, PAK4, NQO1, NXN, PPP1R26, ALDOA, DDO, ZNF236, RALGAPB, TMEM200B, CDK2AP1, NDUFAF4, ARHGEF4, CAPN7, USP31, ITM2C, ASXL2, CRELD2, HSPB9, FBXO45, COBLL1, PTH2R, PYGB, PPM1E, STAG3, ARL6, ATP2C2, C12orf57, JAKMIP1, MBLAC1, KIF23, ZNF831, ANO5, MCUR1, EPHX1, CCDC122, EFCAB13, GAB1, HROB, FZD3, TIMM17B, BARD1, PIGB, LYPLAL1, PPP5C, MATR3, SGCD, PDE6H, FAAP24, ACTMAP, ZNF100, GPAM, FMN1, MLF1, ZFY, SLC46A2, NRDE2, ATAD2, TNIK, ZNF124, SCUBE3, SPATA24, COQ8B, EXOG, SLC18A1, EGF, PTPN13, RAPH1, KLHL9, ZNF691, TNFSF14, MCF2, APOO, CHRNB2, ZNF484, BCO2, SHPK, PSD3, ZNF687, AVIL, CEP290, RANBP9, EML4, ZNF714, WDR12, PHF7, GIPC1, SKA3, ODAD4, ARHGAP44, SRGAP2B, RSPH10B2, EXD3, CASTOR2, NADSYN1, PRAG1, HDAC9, LRRC37B, PTPMT1, LRRC63, ZC3H11B, SMAD1, ZNF697, ECM1, SAPCD2, KY, KCNJ14, CDCA2, AVPR2, MORN3, HES1, SEZ6, PRPF39, C3, SARDH, BIRC5, TTLL11, H2BC5, EXD2, MYBBP1A, CPNE3, RAB23, ZNF555, DENND1A, KCNS1, TRMT44, FSCN2, JAKMIP3, MICAL3, TMEM45A, EDA, FAR2, DEMA1, TOX2, IMPG2, SIX5, FFAR4, DCBLD1, DTHD1, PPAT, HES6, CAD, CEP128, AQP3, RAMP1, RCOR1, CBLN3, EXPH5, ELK1, PROSER2, SUOX, NPIPA9, CHPF, KIF14, GPR19, TMEM254, SPDYE6, YEATS4, SPATS2, WDR27, ANKRD61, COG7, S100A5, GNAI1, FAM151B, PCDH9, LCTL, IL2RA, H2AC20, CLEC6A, RTCA, SGIP1, LLGL1, TPX2, FKTN, OAS1, CTR9, SMIM8, ACAD10, CCDC9B, XKR6, CD109, COMMD8, ZNF222, OSGEPL1, INPP5F, IMPDH2, PCSK6, PODN, DDX11, HP, CROT, BTD, AFG2B, FOCAD, MS4A3, DYNLT5, SFXN1, ESPL1, TMEM40, NOXRED1, ESR2, LRRC37A, MEMO1, GJA4, KCNE1, DOCK4, SERPINB2, ATN1, M1AP, OLFML2A, PRG4, HS2ST1, PSMG1, HDX, INVS, MICAL2, FBF1, MTFR2, TSLIG1, DPAGT1, DBR1, CAPN3, TIE1, SBF2, CHKA, C5orf63, PARM1, MZF1, JCHAIN, LRRC27, KLK1, KRT81, SPTBN4, AHCTF1, BUB1, SPOCD1, TRIM17, CEP85, RREB1, KLRC3, ZNF763, IGFBP3, PHC3, WNT10A, RNF168, CLSTN3, FGFR4, CDKN2AIP, YRDC, ABCC1, TGDS, TIMM23B, MACF1, SEPTIN8, SOBP, MMRN1, DMAC2, ZDHHC16, PAFAH2, TRAPPC8, UTP11, CCR9, ANKRD17, BUB1B, CYP2E1, MRM2, NUDT17, NDUFS6, CCDC183, MOXD1, PPARA, RTTN, TNFAIP1, USP51, BMX, SELENOK, RFLNB, SRM, EARS2, METTL25, PRDM8, ABCC6, CLEC18A, CORO6, OGFOD2, TMEM119, TYW1B, COL17A1, PTS, BFAR, ZBTB39, SRPK2, KIF24, ARG1, TYW3, PLEKHA7, S1PR3, DHFR, SBK1, SPDYE3, CHCHD4, TMEM80, PMS2, ZC3H11C, SHISAL2A, ALOX12B, RAB4A, SGPL1, CCDC15, EPHA1, RFTN1, CNKSR3, APBB3, FA2H, C2CD3, MKI67, MAP3K21, LETM2, CDC16, KANSL2, PCM1, CAV1, JAM3, FANCD2OS, PALS2, LRRC46, MID1IP1, TSEN2, WWTR1, MIMS1, SLC60A2, SPTSSB, POPDC2, SLC35F2, CDC6, SAR1B, TPM1, MAD2L1, SLC7A8, NCAPH2, ZIK1, ADGRD1, HEY1, OSCP1, ZNF22, CTNS, SIRPD, ACAT2, SEMA6A, MGA, COA8, FAM131A, TMEM45B, CCDC188, MVB12A, PRSS27, ZNF469, EPHX3, ERP27, RHEX, RTL8A, SNTB1, TAF8, ZFP69, FBXO21, HSPA4L, DCTN1, MIEF1, AICDA, CNN1, SPDYE2B, ERO1B, RSRP1, SPECC1, GLB1L, HCST, ANLN, CXorf65, FCHO2, FGFR2, ITGAD, GINS4, METTL1, CPA3, SLC25A24, ADARB2, RHNO1, EBNA1BP2, DNAJC27, GTF2H1, ZNF583, LRFN4, PRSS57, SNAPC3, ATP11C, ERC1, ISM1, KCNH3, SLC35B3, TSR2, ESYT1, FDX1, ENPP3, ZNF692, SLITRK4, OLAH, TNFRSF4, APOBEC3H, ADCY4, FAM177B, ABL1, PBX3, ANKRD33B, SASH1, NEURL1B, SPEF2, GRID2IP, KCNAB1, FAM209A, BCORL1, CLEC1A, SPESP1, GIGYF2, MROH1, FBXO40, SCGB3A2, CLEC4F, BHLHA15, CDKN3, IL10RB, KBTBD8, SV2A, RINT1, LSM11, UQCRHL, NSD1, CDCA8, EPHB2, L1TD1, RNF43, CSNK1G1, AKAP12, ZBTB34, SPDYE4, SCAMP4, NUP85, HPN, NCOA5, MRPS28, GRAMD1C, CMC2, DDX3Y, SYCE2, SIL1, TTC22, KCNIP2, H4C16, PTX3, HOOK2, NOL12, TBC1D8, TLK2, CACNA1E, MMRN2, VSIG10L, KIT, RAB3A, TFPI, GAPDHS, ZKSCAN5, SKIC8, ZNF132, CDYL, LILRA6, NAB1, GPR171, PGBD5, RCBTB1, PRSS21, MORC4, EVI5, CD40LG, HERC2, SNAI3, TAS2R4, CFAP251, THBS2, TM6SF1, ZNF584, ADCY6, ASB14, GOPC, SLC34A1, SNX33, NTRK1, MND1, MYB, NEK8, CLIC5, MAN2C1, CCDC154, QTRT2, PATJ, TASOR, DNAAF5, DZANK1, BORA, MANEA, GLIS3, GAREM1, IL20RB, CCDC180, HIRIP3, XCR1, TTLL9, VLDLR, RASGRP1, ZNF888, PLEKHG6, PPIAP40, WASHC5, MAP2K6, RAI1, OR52K1, STUB1, RXYLT1, IL17RB, SPIRE2, MSRB2, EEA1, H4C4, OXTR, ABR, TRIM3, F2RL3, CASP5, ABCA9, EMC2, FIBP, MELK, POLR1E, JAG1, RAB43, ZNF90, ANKRD44, HSPB1, BCAS4, COPS5, PET100, MYO6, PPP2R2A, IFT20, TNNC2, PRRC1, MZB1, ESD, LDAF1, ST7L, CCR10, MREG, NRBP2, MKRN2OS, BMI1, ZNF358, WDR59, NT5DC4, ZNF239, USP38, FBXL8, MON2, SLC39A9, UCHL3, SFMBT1, MFAP4, NKD1, PDE7B, LAMTOR3, AMER1, PAXX, CDK14, TBXA2R, HELLS, LRSAM1, TFCP2L1, CACNA1F, OMA1, BBS7, MAP3K20, BHLHE41, KCTD6, TASP1, MERTK, NECAB1, ANKDD1A, PINLYP, MYO5C, ZNF273, CAND2, PACSIN1, TARS3, VPS50, IGSF3, NOL8, DUSP11, ZSCAN9, HDHD2, WDR5, FANCE, ZFAT, GPR75, CEP170, KIAA0753, ALG1, RAMAC, ACOT8, RAD51D, TRIM16, GOLIM4, RIOK2, KLHDC1, SRPK3, SLC37A1, SAMD4A, JTB, FAM171B, POLR1G, MATCAP1, CIT, GOSR2, LILRA5, ZNF84, EBLN2, NPR2, MTMR8, NFE2L3, MAIP1, CCR5, EPB41L4A, TEX9, PPP1R1A, CDCA4, BBS9, LAT, ZNF649, FAM169A, ZNF221, WDR90, PAQR6, CATIP, SPEN, IFT172, EPHB1, ZSCAN30, BEGAIN, RSRC1, ARHGAP20, HCAR2, CFAP70, ERG, LRRC7, ZNF765, NAT14, SIGLEC12, BBS10, IHO1, CDC42BPA, POLR1A, KDF1, SPTLC3, DDX1, PLD1, SH3RF1, KIF3A, TMEM121B, EIF2B5, KIF20A, EHHADH, ZNF622, CENPQ, DLG4, ATP6V1F, CHN1, ASPM, SCYL2, SLC46A3, DNAH17, TMEM67, BEX1, CLIC3, TRABD2A, ALAS1, PODXL, GK3, FAM120B, COX10, COA1, TIMELESS, TEDC2, TACO1, HESX1, TSSK6, UHRF1, HK1, CNR1, HMMR, HDIP1, ZNF865, SLC15A2, PELP1, APBA3, KCNG2, NTMT1, CD19, DTWD1, GPR83, FAP, NDUFV2, WDR47, PRKAR2B, PF4V1, PCSK1N, AUTS2, COXFA4L3, BCL2L15, BAG4

Column: 41598_2025_92757_MOESM1_ESM.xlsx-TableS3-Table_S3_Expression_changes_of_intersecting_genes_between_groups
Genes (18): ZNF593OS, CSAD, FOSB, PLK2, NR4A2, SFN, HBEGF, RPL36, IL32, G0S2, EREG, ZNF48, CNTNAP3C, RPS26, UQCC3, HEY1, VAMP5, PER1

Column: 41598_2025_92757_MOESM1_ESM.xlsx-TableS5-Unnamed_1
Genes (33): HBEGF, IL18R1, OSM, PPP1R15A, ADAMTS2, IL1R2, BMX, TFPT, SLC1A3, ANGPTL1, MOXD1, DUSP1, OPRM1, STX1B, TTK, MCAM, ERRFI1, ARG1, PAPLN, OSBPL6, PTGS2, SATB2, GJB6, EGR1, MECOM, IRF6, TNFAIP3, TEK, TMIGD3, HOXA5, COL1A1, BAIAP2L1, STYK1

Column: 41598_2025_92757_MOESM1_ESM.xlsx-TableS5-Unnamed_2
Genes (27): G0S2, NUDT12, NRP2, GASK1A, DTL, RPP40, HROB, TNNC1, UCHL3, RGS11, LOXL1, HS3ST1, ENAM, GPNMB, DNAI7, NRSN2, SCUBE3, CGREF1, THNSL2, JCHAIN, CEP55, TSPAN15, CCNE1, KRT18, RAMP1, CLEC18B, ETNK2

Column: 41598_2025_92757_MOESM1_ESM.xlsx-TableS5-Unnamed_3
Genes (11): MRPL15, MTERF1, CEP68, PSMB3, ENPP4, ART1, ANKRD52, PABPC1, IBA57, URI1, TMEM51

Column: 41598_2025_92757_MOESM1_ESM.xlsx-TableS5-Unnamed_4
Genes (5): LILRB1, ANLN, HACE1, BAMBI, CC2D2A
